Paper: PMC8282008
Source: Rummagene, which extracts columns of genes from supplementary tables. Genes are given as human symbols even where the study used another organism, and not in the table's order.

Column: pone.0252048.s017.xlsx-log2LFQ-Kinase; pone.0252048.s017.xlsx-log2FC-Kinase
Caption: Kinome data plotted in Fig 3E.(XLSX)  Click here for additional data file
Genes (239): AAK1 ABL1 ABL2 ACVR1 ACVR1B ADCK1 ADK AGK AKT1 AKT2 AKT3 ATM AURKA AURKB AXL BCKDK BMP2K BMPR1A BMPR2 BRAF BRD2 BRD3 BRD4 BUB1 CAMK1 CAMK2D CAMK2G CAMKK2 CDC42BPB CDK1 CDK10 CDK12 CDK13 CDK14 CDK16 CDK17 CDK18 CDK19 CDK2 CDK4 CDK5 CDK6 CDK7 CDK8 CDK9 CDKL5 CHEK1 CHKA CHKB CHUK CIT CLK1 CLK2 CLK3 CSK CSNK1A1 CSNK1D CSNK1E CSNK1G1 CSNK1G3 CSNK2A2 DAPK3 DCK DDR1 DDR2 DMPK DYRK1A DYRK2 EGFR EIF2AK2 EIF2AK4 EPHA2 EPHA4 EPHA5 EPHB1 EPHB2 EPHB4 FER FES FGFR1 FN3K FN3KRP FYN GAK GSK3A GSK3B HIPK2 HYKK IGF1R IKBKB IKBKE ILK INSR IPMK IRAK1 IRAK4 JAK1 KIT LATS1 LATS2 LIMK1 LIMK2 LYN MAP2K1 MAP2K2 MAP2K3 MAP2K4 MAP2K5 MAP2K6 MAP3K1 MAP3K11 MAP3K2 MAP3K3 MAP3K4 MAP3K5 MAP3K6 MAP3K9 MAP4K2 MAP4K3 MAP4K4 MAP4K5 MAPK1 MAPK11 MAPK14 MAPK3 MAPK8 MAPK9 MARK1 MARK2 MARK3 MELK MET MINK1 MTOR MYLK NEK1 NEK2 NEK3 NEK7 NEK9 NLK NME4 NUAK1 NUAK2 OXSR1 PAK4 PDGFRA PDGFRB PDXK PFKL PFKP PGK1 PHKG2 PI4K2B PI4KA PIK3C2A PIK3C3 PIK3CA PIK3CB PIK3R4 PIKFYVE PIP4K2A PIP4K2B PIP4K2C PIP5K1C PKMYT1 PKN1 PKN2 PKN3 PLK1 PLK4 POMK PRKAA1 PRKAA2 PRKACA PRKACB PRKCA PRKCD PRKD1 PRKD2 PRKD3 PRKDC PTK2 PTK2B RIOK2 RIPK1 RIPK2 ROCK1 ROCK2 RPS6KA1 RPS6KA3 RPS6KA4 RPS6KA5 RPS6KA6 RPS6KB1 SGK1 SIK2 SIK3 SLK SRC SRPK1 SRPK2 STK10 STK11 STK16 STK17A STK24 STK25 STK26 STK3 STK32B STK32C STK33 STK35 STK38 STK38L STK4 STRADA STRADB TAOK1 TAOK2 TAOK3 TBK1 TEK TESK1 TGFBR1 TGFBR2 TK2 TLK1 TLK2 TNK2 TP53RK TRIM28 TTK TYK2 ULK3 VRK2 WEE1 YES1

Column: pone.0252048.s016.xlsx-log2LFQ-Gene; pone.0252048.s016.xlsx-Syn5-Brig-vs-DMSO-Kinase; pone.0252048.s016.xlsx-Syn5-Combo-vs-DMSO-Kinase; pone.0252048.s016.xlsx-Syn1-Brig-vs-DMSO-Kinase; pone.0252048.s016.xlsx-Syn1-Combo-vs-DMSO-Kinase
Caption: Kinome data plotted in Fig 3A–3D.(XLSX)  Click here for additional data file
Genes (195): AAK1 ABL1 ABL2 ACVR1 ACVR1B ACVR2A ADK AGK ARAF AURKA AURKB AXL BCKDK BMP2K BMPR1A BMPR2 BRAF BUB1 CAMK2D CAMK2G CAMKK1 CDC42BPB CDK1 CDK14 CDK16 CDK17 CDK19 CDK2 CDK4 CDK5 CDK6 CDK7 CDK9 CDKL5 CHEK1 CHKA CHKB CHUK CLK2 CSK CSNK1A1 CSNK1D CSNK1E CSNK1G1 CSNK1G2 CSNK1G3 CSNK2A2 DAPK3 DCK DDR1 DDR2 DMPK EGFR EIF2AK2 EIF2AK4 EPHA2 EPHA4 EPHA5 EPHA7 EPHB1 EPHB2 EPHB4 ERBB3 FER FGFR1 FN3K FN3KRP FYN GAK GSK3A GSK3B HYKK IGF1R IKBKB ILK INSR IPMK IRAK1 IRAK4 JAK1 KIT LATS1 LIMK1 LIMK2 LYN MAP2K1 MAP2K2 MAP2K3 MAP2K4 MAP2K5 MAP2K6 MAP3K1 MAP3K11 MAP3K2 MAP3K3 MAP3K4 MAP3K7 MAP4K3 MAP4K4 MAP4K5 MAPK1 MAPK11 MAPK14 MAPK3 MAPK8 MAPK9 MARK1 MARK2 MARK3 MELK MET MINK1 MTOR NEK1 NEK2 NEK9 NLK NME4 NUAK2 PAK4 PDGFRB PDXK PFKP PHKG2 PI4K2B PIK3C3 PIK3CA PIK3R4 PIKFYVE PIP4K2A PIP4K2B PIP4K2C PIP5K1C PKMYT1 PKN2 PLK1 PLK4 PRKAA1 PRKAA2 PRKACA PRKACB PRKCA PRKD1 PRKD2 PRKD3 PRKDC PTK2 PTK2B RIOK2 RIPK2 ROCK1 ROCK2 RPS6KA1 RPS6KA2 RPS6KA3 RPS6KA4 RPS6KA5 RPS6KB1 SIK1 SIK2 SIK3 SLK SRC SRPK1 SRPK2 STK10 STK11 STK16 STK17A STK17B STK24 STK3 STK35 STK4 STRADA TAOK1 TAOK2 TAOK3 TBK1 TEC TESK1 TGFBR1 TGFBR2 TK2 TLK1 TLK2 TNK2 TP53RK TTK TYK2 ULK1 ULK3 VRK2 WEE1 YES1

Column: pone.0252048.s020.xlsx-Sheet1-Gene; pone.0252048.s020.xlsx-Sheet3-Gene; pone.0252048.s020.xlsx-Sheet3-Kinase; pone.0252048.s020.xlsx-Sheet2-Gene
Caption: Kinome data plotted in Figs 3H and S6B.(XLSX)  Click here for additional data file
Genes (188): AAK1 ABL1 ABL2 ACVR1 ACVR1B AGK AKT1 AKT3 ATM AURKA BCKDK BMP2K BMPR1A BMPR2 BRAF CAMK2B CAMK2D CAMK2G CAMKK2 CDC42BPB CDK1 CDK14 CDK16 CDK17 CDK18 CDK2 CDK4 CDK5 CDK6 CDK7 CDK9 CDKL5 CHKA CHKB CHUK CILK1 CLK2 CSK CSNK1A1 CSNK1D CSNK1E CSNK1G1 CSNK1G2 CSNK1G3 CSNK2A2 DCK DDR1 DDR2 DMPK EIF2AK4 EPHA2 EPHB1 EPHB2 EPHB3 EPHB4 FER FES FN3K FN3KRP FYN GAK GSK3A GSK3B HYKK IGF1R IKBKB IKBKE ILK INSR IPMK IRAK1 IRAK3 IRAK4 JAK1 JAK3 LATS1 LIMK1 LIMK2 LYN MAP2K1 MAP2K2 MAP2K3 MAP2K4 MAP2K5 MAP3K1 MAP3K11 MAP3K2 MAP3K3 MAP3K4 MAP3K5 MAP3K6 MAP4K3 MAP4K4 MAP4K5 MAPK1 MAPK11 MAPK14 MAPK3 MAPK8 MAPK9 MARK2 MARK3 MARK4 MINK1 MTOR NEK1 NEK9 NME4 NUAK1 NUAK2 PAK4 PDGFRA PDGFRB PDXK PFKL PFKP PHKG2 PI4K2B PI4KA PIK3C2A PIK3C3 PIK3CA PIK3CD PIK3R4 PIKFYVE PIP4K2A PIP4K2B PIP4K2C PIP5K1C PKMYT1 PKN1 PKN2 PRKAA1 PRKAA2 PRKACA PRKACB PRKCA PRKD1 PRKD2 PRKD3 PRKDC PRKG1 PTK2 PTK2B RIOK2 RIPK2 ROCK1 ROCK2 RPS6KA1 RPS6KA2 RPS6KA3 RPS6KA4 RPS6KA6 RPS6KB1 RPS6KB2 SIK1 SIK2 SIK3 SLK SRC SRPK1 SRPK2 STK10 STK11 STK16 STK24 STK26 STK3 STK33 STK35 STK4 STRADA TAOK1 TAOK2 TAOK3 TBK1 TEK TGFBR1 TGFBR2 TK2 TLK1 TLK2 TNIK TNK2 TP53RK TYK2 ULK3 YES1

Column: pone.0252048.s020.xlsx-Sheet4-Kinase
Caption: Kinome data plotted in Figs 3H and S6B.(XLSX)  Click here for additional data file
Genes (20): AKT1 AURKA CAMK2B CAMK2D CAMK2G CDK1 FER FES JAK3 MARK3 MARK4 NUAK1 PKMYT1 PTK2 PTK2B RPS6KA3 SIK2 STK26 TNK2 ULK3

Column: pone.0252048.s020.xlsx-Sheet4-Kinase_1
Caption: Kinome data plotted in Figs 3H and S6B.(XLSX)  Click here for additional data file
Genes (20): ABL1 ABL2 CSK DDR1 DDR2 EPHA2 EPHB1 EPHB2 EPHB4 FYN LYN MAP2K5 PDGFRA PDGFRB RIPK2 SIK2 SIK3 SRC TNK2 YES1
